Paper: PMC8494216 (part 1 of 4)
Gene lists read by software from the paper's tables and supplementary files (Rummagene). Names were converted to human gene symbols, whatever the organism studied; row order is not kept.

Column: supp_gr.273300.120_Supplemental_Table_S4.xlsx-B_cells-Unnamed_6
Genes (311): ADAM28, AFF3, AIM2, ALOX5, ANKRD13A, ANKRD44, ARHGAP24, ARHGEF18, ATP2B1, BACH2, BANK1, BASP1, BCAS4, BCL11A, BIRC3, BLK, BLNK, BTK, BTLA, CCDC50, CCR6, CCR7, CD180, CD19, CD22, CD24, CD37, CD40, CD48, CD52, CD55, CD70, CD72, CD74, CD79A, CD79B, CD82, CD83, CDCA7L, CDK14, CHD7, CHORDC1, CIITA, CLIC4, CNPY3, CNR2, COBLL1, CPNE5, CR2, CTSH, CXCR5, CXXC5, CYB561A3, CYRIA, DAPP1, DMXL1, DNAJC10, DOK3, DRAM2, EAF2, EBF1, EEF1A1, EEF1B2, EEF1G, EEF2, EIF1AY, EIF2S3, EIF3E, EIF3L, EZR, FADS3, FAU, FCER2, FCGR2B, FCHSD2, FCMR, FCRL1, FCRL2, FCRL3, FCRL5, FCRLA, FGD2, FKBP4, FOXP1, GAPT, GDI2, GGA2, GNB5, GNG7, H3-3A, HHEX, HSH2D, HSP90AB1, HSPA4, HVCN1, ID3, IFNGR2, IFT57, IL16, INPP5D, INPP5F, IRAG2, IRF5, IRF8, ITSN2, KDM4B, KLHL6, KYNU, LAPTM5, LAT2, LMBRD1, LTB, LY86, LY9, MARCHF1, MBD4, MEF2C, METTL21A, MGAT5, MICAL3, MS4A1, MT-ATP6, MT-ATP8, MT-CO3, MT-CYB, MT-ND1, MT-ND2, MT-ND4L, MT-ND5, MT-ND6, MTSS1, MYC, MYCBP2, NBEAL1, NCF1, NCOA3, NFKBID, NGLY1, NIBAN3, NOP53, NR4A2, NUAK2, ORAI2, P2RX5, PALM2AKAP2, PARP1, PARP14, PARP15, PAX5, PDE4B, PDLIM1, PHACTR1, PIKFYVE, PKIG, PLAC8, PLCG2, PLEKHF2, PLEKHG1, PNISR, PNOC, POLD4, POU2AF1, POU2F2, PPM1K, PRDM2, PRKCB, PRKD3, PTPN1, PTPN6, PTPRCAP, PXK, QRSL1, RAB30, RABEP2, RACK1, RALGPS2, RASGRP2, RASGRP3, RCSD1, REL, RHEX, RIC3, RIPOR1, RIPOR2, RPL10, RPL10A, RPL11, RPL12, RPL13, RPL13A, RPL14, RPL15, RPL18, RPL18A, RPL19, RPL21, RPL22, RPL23A, RPL26, RPL27, RPL27A, RPL29, RPL3, RPL30, RPL31, RPL32, RPL34, RPL35A, RPL36, RPL37, RPL37A, RPL39, RPL4, RPL41, RPL5, RPL7, RPL7A, RPL8, RPL9, RPLP0, RPLP2, RPS10, RPS11, RPS12, RPS13, RPS14, RPS15, RPS16, RPS17, RPS18, RPS2, RPS20, RPS21, RPS23, RPS25, RPS27, RPS27A, RPS28, RPS3, RPS3A, RPS4Y1, RPS5, RPS6, RPS7, RPS8, RPS9, RPSA, RUBCNL, SCIMP, SEL1L3, SELENOH, SELL, SEMA7A, SESN3, SH3BP5, SHISAL2A, SINHCAF, SKAP2, SKIL, SLC25A6, SMARCB1, SMC6, SMIM14, SNX2, SNX22, SNX29, SNX3, SP100, SP110, SP140, SPIB, ST13, ST6GAL1, STAG3, STAP1, STAT6, STRBP, STX7, SWAP70, SYK, SYNGR2, SYPL1, SYVN1, TAF1D, TCEA1, TCF4, TCL1A, TEX9, TFEB, TLR10, TMEM131L, TMEM154, TMEM156, TMEM243, TNFAIP8, TNFRSF13B, TNFRSF13C, TPD52, TRAF5, TSPAN13, TSPAN3, TUT4, TXNIP, UBA52, UVRAG, VPREB3, WASHC4, WDFY4, ZBTB20, ZCCHC7, ZFP36L1

Column: supp_gr.273300.120_Supplemental_Table_S4.xlsx-B_cells_proliferative-Unnamed_6
Genes (942): A4GALT, ACADM, ACP1, ACTB, ACTG1, ACTR3, ACY3, ACYP2, ADA, ADAM28, ADGRG5, AFF3, AHCY, AICDA, AIM2, ALOX5, AMFR, ANAPC11, ANAPC15, ANKRD13A, ANP32A, ANP32B, ANP32E, ARHGAP11B, ARHGDIB, ARL6IP1, ARL6IP4, ARLN, ARPC1B, ARPC2, ARPC3, ARPC4, ARPC5, ARPC5L, ASB13, ASF1B, ASPM, ATP5F1A, ATP5F1B, ATP5F1C, ATP5IF1, ATP5MC1, ATP5MC3, ATP5ME, ATP5MF, ATP5MG, ATP5MJ, ATP5MK, ATP5PB, ATP5PF, ATP5PO, ATP6V1E1, ATP6V1G1, ATXN10, AURKA, AURKB, BABAM1, BACH2, BANF1, BANK1, BASP1, BCAS4, BCL11A, BCL2L12, BCL6, BCL7A, BFSP2, BIK, BIRC5, BLK, BLNK, BLOC1S1, BLOC1S2, BLOC1S6, BPNT1, BPTF, BRCA1, BRI3BP, BRK1, BTF3, BTK, C12orf75, C1QBP, CALM2, CALM3, CAMK1, CAMTA1, CAP1, CAPZA1, CAPZB, CARHSP1, CBX3, CBX5, CCDC144A, CCDC167, CCDC69, CCDC88A, CCNA2, CCNB1, CCNB2, CCNG2, CCNI, CCT2, CCT5, CCT8, CD180, CD19, CD22, CD2BP2, CD37, CD38, CD40, CD53, CD72, CD74, CD79A, CD79B, CD81, CD86, CDC123, CDC20, CDC45, CDCA3, CDCA4, CDCA5, CDCA7, CDCA7L, CDCA8, CDK1, CDK4, CDKN3, CDT1, CDV3, CENPA, CENPE, CENPF, CENPH, CENPM, CENPN, CENPU, CENPW, CEP57, CERS4, CFAP20, CFAP251, CFL1, CHCHD10, CHCHD2, CHD7, CHEK1, CHI3L2, CIITA, CKAP2L, CKS1B, CKS2, CLIC4, CLSPN, CLTA, CNTRL, COA1, COBLL1, COL3A1, COMMD3, COMMD4, COMMD8, COPE, COPS3, CORO1A, COTL1, COX11, COX16, COX17, COX5A, COX6A1, COX6B1, COX6C, COX7A2, COX7C, COX8A, COXFA4, CPNE3, CPNE5, CPSF6, CR2, CSK, CSNK2B, CTRB2, CTSH, CUL3, CUX1, CXCR5, CXXC5, CYB561A3, CYB5R3, CYBC1, CYC1, CYRIB, DAAM1, DAPP1, DAZAP1, DBI, DBNL, DCAF12, DCK, DCPH1, DCTPP1, DDT, DDX39A, DEF8, DEK, DENND3, DERA, DGKD, DHFR, DHRS9, DLGAP5, DMAC1, DNAJC10, DNAJC15, DNAJC7, DNAJC8, DNAJC9, DNASE1, DNMT1, DOK3, DPM1, DSTN, DTX1, DTYMK, DUS2, DUT, DYNC2I2, DYNLL1, E2F5, EAF2, EBF1, EEF1E1, EEF2, EHMT1, EIF1AY, EIF2S2, EIF3D, EIF3E, EIF3F, EIF3H, EIF3I, EIF3L, EIF3M, EIF4A1, EIF5AL1, ELAVL1, ELL3, ELOB, ELOC, ELP6, EMG1, ENO1, ENY2, ERH, ERP44, ESD, ETFA, ETFB, EWSR1, EXOSC3, EZH2, EZR, FABP5, FADS3, FAM111B, FAM3C, FAM76B, FANCA, FCER2, FCRL1, FCRL2, FCRL5, FCRLA, FDFT1, FDPS, FEN1, FERMT3, FGD6, FIBP, FKBP1A, FKBP3, GAPDH, GATD3, GCA, GCHFR, GCNT2, GCSAM, GDI2, GGA2, GGCT, GGNBP2, GINS2, GLRX3, GLRX5, GMDS, GMNN, GNG11, GNG7, GOT2, GPR160, GPR18, GRHPR, GSTP1, GSTZ1, GTF2A2, GTF2H5, GTF2I, GTSE1, H1-2, H1-3, H1-4, H1-5, H2AX, H2AZ1, H2AZ2, H3-3A, H3C2, H3C8, H4C3, HADH, HADHA, HAT1, HAUS1, HAUS8, HDAC1, HDDC2, HELLS, HHEX, HJURP, HMCES, HMGA1, HMGB1, HMGB2, HMGB3, HMGN1, HMGN2, HMGN3, HMMR, HNRNPA1, HNRNPA1L2, HNRNPA2B1, HNRNPA3, HNRNPAB, HNRNPC, HNRNPD, HNRNPF, HNRNPK, HNRNPM, HNRNPR, HOPX, HS2ST1, HSBP1, HSD17B10, HSD17B12, HSH2D, HSPA4, HTR3A, HVCN1, ID3, IDH2, IFT25, IFT57, IGBP1, IGFBP7, IGLL5, IL4R, ILF2, IMP4, IMPDH2, INS, IRAG2, IRF8, ISG20, ITGAE, ITGB3BP, ITSN2, JCHAIN, JPT1, KGD4, KHDRBS1, KIF20B, KIF22, KIF2C, KIFC1, KLHL5, KLHL6, KNL1, KPNA2, LAMTOR5, LAPTM5, LARP7, LAT2, LBR, LCN2, LDHB, LIG1, LILRB1, LIMD2, LMNB1, LMO2, LPIN1, LPP, LRRK1, LRWD1, LSM10, LSM14A, LSM3, LSM4, LSM5, LSM6, LSM7, LTB, LUC7L3, LY86, LYL1, LYN, LYPLA1, LYPLAL1, LYRM4, LYSMD2, MACROH2A1, MAD2L1, MAGOH, MAP3K7CL, MAP4K4, MARCKSL1, MATR3, MBD4, MCM2, MCM3, MCM4, MCM5, MCM6, MCM7, MCTP2, MCTS1, MCUB, MDH1, MDH2, MDM4, MEF2B, MEF2C, METAP2, METTL21A, MFAP1, MGME1, MGMT, MGP, MICAL3, MICOS10, MILR1, MIS18BP1, MKI67, MMADHC, MME, MMP7, MND1, MOB1A, MPC2, MPLKIP, MRPL12, MRPL13, MRPL15, MRPL16, MRPL20, MRPL22, MRPL23, MRPL27, MRPL28, MRPL35, MRPL37, MRPL39, MRPL51, MRPL52, MRPL57, MRPS14, MRPS15, MRPS16, MRPS21, MRPS23, MRPS33, MS4A1, MSH6, MTA3, MTCH2, MTDH, MTERF4, MTF2, MTMR14, MTPN, MTX1, MX1, MXD3, MYBL1, MYBL2, MYL6, MYL6B, MYO1E, MZB1, MZT1, MZT2A, MZT2B, NAA38, NANS, NAP1L1, NASP, NBEAL1, NCAPD2, NCAPG, NCF1, NCF4, NCOA3, NDC1, NDUFA11, NDUFA12, NDUFA13, NDUFA2, NDUFAB1, NDUFAF3, NDUFAF8, NDUFB1, NDUFB3, NDUFB5, NDUFC2, NDUFV2, NEDD8, NEIL1, NEK6, NET1, NIBAN3, NIN, NME1, NPM1, NSD2, NSMCE1, NSRP1, NUCKS1, NUDT1, NUDT21, NUF2, NUGGC, NUSAP1, NUTF2, OAZ1, OAZ2, ODC1, OGG1, ORAI2, ORC6, OTULIN, P2RX5, PAICS, PARK7, PARN, PARP1, PAX5, PBK, PCLAF, PCNA, PDGFD, PDLIM1, PFDN4, PFDN6, PFN1, PHF19, PHF6, PHGDH, PIF1, PIK3AP1, PKIG, PKM, PKMYT1, PLCG2, PLEKHA2, PLEKHF2, PLEKHJ1, PLIN3, PLK1, PMF1, PMPCB, PMVK, PNN, PNOC, POLD2, POLD4, POLR1D, POLR2G, POLR2J, POLR2J3, POLR3K, POMP, POU2AF1, POU2F2, PPHLN1, PPIA, PPP1CA, PPP1CC, PPP2CA, PPP4C, PRC1, PRDX1, PRDX2, PRDX3, PRDX5, PRDX6, PRELID3B, PRKCD, PRKD3, PRKDC, PRMT1, PRPSAP2, PRSS1, PSIP1, PSMA4, PSMA7, PSMB1, PSMB2, PSMB3, PSMB7, PSMC1, PSMC3, PSMD14, PSMD4, PSMD8, PTK2, PTMA, PTPN18, PTPN6, PTPRCAP, PTRHD1, PTTG1, PXK, PXMP2, QRSL1, RAB30, RAB4B, RABEP2, RAC1, RACK1, RAD17, RAD21, RAD23B, RAD51, RAD51AP1, RAD51C, RALGPS2, RAN, RANBP1, RAP1B, RAPGEF5, RASGRP3, RBBP4, RBBP7, RBM17, RBM3, RBM6, RBMX, RBX1, RCC2, RCSD1, REG1A, REG3A, RFC1, RFC2, RFC3, RFC4, RFTN1, RFX5, RFXANK, RGS13, RHOH, RMDN1, RMI2, RNASEH2A, RNASEH2C, RNGTT, ROMO1, RPA1, RPA3, RPL10A, RPL13A, RPL15, RPL17, RPL21, RPL22, RPL22L1, RPL23, RPL23A, RPL26, RPL27A, RPL3, RPL31, RPL36A, RPL37A, RPL39L, RPL4, RPL7, RPL8, RPP30, RPRD1B, RPS10, RPS11, RPS16, RPS18, RPS2, RPS20, RPS23, RPS27L, RPS28, RPS4Y1, RPS5, RPS6, RPS7, RPSA, RPSA2, RRAS2, RRM1, RRM2, RSRP1, RTRAF, RUBCNL, RUVBL1, RUVBL2, SAE1, SCARB1, SCIMP, SCPEP1, SDHAF3, SDHD, SEC14L1, SEC62, SEL1L3, SELENOH, SELENOT, SEMA4A, SEPHS2, SERBP1, SERF2, SERPINA9, SET, SF3B6, SFT2D1, SGO1, SGO2, SH2B2, SH3BP5, SHCBP1, SHKBP1, SHLD1, SHMT2, SIAH2, SINHCAF, SKA2, SKAP2, SLBP, SLC25A3, SLC25A5, SLC25A6, SLC2A5, SLIRP, SMARCA4, SMARCB1, SMC1A, SMC2, SMC3, SMC4, SMDT1, SMIM14, SMIM20, SMS, SNAP23, SNF8, SNRNP25, SNRPA, SNRPA1, SNRPB, SNRPB2, SNRPC, SNRPD1, SNRPD3, SNRPE, SNRPF, SNRPG, SNU13, SNX2, SNX22, SNX29, SNX3, SNX5, SNX8, SP140, SPARC, SPARCL1, SPATS2, SPC25, SPCS2, SPI1, SPIB, SPINK1, SPINK2, SPINT2, SPRED2, SRP14, SRP9, SRSF2, SRSF3, SRSF9, SSBP1, SSBP2, SSRP1, ST6GAL1, STAG3, STAP1, STMN1, STOML2, STRBP, STX7, SUGCT, SUMO1, SUMO2, SUSD3, SVBP, SWAP70, SYBU, SYK, SYPL1, SYVN1, TACC1, TACC3, TAF9, TASOR2, TBC1D1, TBCA, TCEA1, TCEAL8, TCF3, TCF4, TCL1A, TERF2, TERF2IP, TFDP1, TFEB, THOC7, THRAP3, TIFA, TIMELESS, TIMM10, TIMM13, TIMM8B, TK1, TKT, TLR10, TMA16, TMED8, TMEM106C, TMEM123, TMEM131L, TMEM156, TMEM243, TMEM256, TMPO, TMSB4X, TNFRSF13C, TNFRSF17, TOMM22, TOP1, TOP2A, TPD52, TPGS2, TPM4, TPRKB, TPX2, TRAPPC1, TROAP, TSG101, TSLIG1, TSPAN13, TUBA1B, TUBB, TUBB2A, TUBB2B, TUBB4B, TUFM, TXN2, TXNDC17, TYMS, U2AF1, UBE2A, UBE2C, UBE2D2, UBE2E1, UBE2E2, UBE2G1, UBE2I, UBE2J1, UBE2L3, UBE2N, UBE2R2, UBE2S, UBE2T, UBE2V2, UCHL1, UCP2, UQCC3, UQCRB, UQCRFS1, UQCRH, UQCRQ, USP1, USP34, USP6NL, USP7, VDAC1, VNN2, VPREB3, VPS25, VPS29, VRK1, WDFY4, WDR76, WDR77, WEE1, XRCC6, YBX1, YEATS4, YWHAE, YWHAH, ZCCHC10, ZCCHC7, ZFAND6, ZNF106, ZNF318, ZNF581, ZNF608, ZNF827, ZNG1A, ZWINT

Column: supp_gr.273300.120_Supplemental_Table_S4.xlsx-Plasma_B_cells-Unnamed_6
Genes (143): ALG5, ANKRD28, ARF4, ARSA, ATF4, BLNK, BTG2, C11orf24, CALU, CAV1, CCPG1, CCR10, CD38, CD79A, CHID1, CHPF, CIBAR2, CKAP4, CLIC4, CLPTM1L, COBLL1, CPEB4, CPNE5, CREB3L2, CRELD2, CYBA, DERL3, DNAAF1, DNAJB11, DNAJB9, DNAJC1, DNAJC3, EAF2, EIF2AK3, ELL2, ERGIC3, ERLEC1, FCRL5, FKBP11, FKBP2, FNDC3A, FNDC3B, GAS6, GMPPB, GNG7, GSTP1, H1-10, H1-2, H2BC11, HDLBP, HERPUD1, HM13, HSH2D, HSP90B1, HSPA5, IGLL5, ITGA6, ITM2C, JCHAIN, JSRP1, KCNN3, KDELR1, KDELR2, KRTCAP2, LMAN1, LMAN2, LY96, MAN1A1, MANEA, MANF, MEF2C, MEI1, MYDGF, MZB1, NANS, NUCB2, OSTC, P4HB, PDIA4, PDIA6, PDK1, PIM2, PLPP5, PNOC, POU2AF1, PPIB, PRDX4, PTP4A3, PYCR1, RAB30, RABAC1, RASSF6, RPN1, RPN2, RRBP1, SDC1, SDF2L1, SEC11C, SEC14L1, SEC61A1, SEC61B, SEC61G, SEC62, SEL1L, SEL1L3, SELENOK, SELENOM, SELENOS, SERP1, SIL1, SLAMF7, SLC17A9, SPAG4, SPATS2, SPCS1, SPCS2, SPCS3, SRM, SRPRB, SSR3, SSR4, ST6GAL1, ST6GALNAC4, TENT5C, TMED10, TMED2, TMED9, TMEM208, TMEM258, TMEM59, TNFRSF17, TOR3A, TP53INP1, TPD52, TRAM1, TRAM2, TRIB1, TXNDC11, TXNDC15, TXNDC5, UBE2J1, XBP1, ZBP1

Column: supp_gr.273300.120_Supplemental_Table_S4.xlsx-T_cells_naive-Unnamed_6
Genes (177): AAK1, ABLIM1, ABRACL, AHNAK, ANXA1, AQP3, ARHGAP15, BCL11B, BTG1, CAMK4, CCR6, CCR7, CD28, CD40LG, CD48, CD5, CD6, CD69, CDKN1B, CMTM8, CXCR4, DGKA, DPP4, EEF1A1, EEF1B2, EEF1G, EEF2, EEIG1, EIF3E, EIF3F, EIF4B, EMB, EML4, EPB41, ERN1, ETS1, FLT3LG, FOS, FOXP1, FYB1, GIMAP4, GIMAP7, GPR171, GPR183, ICAM2, IL7R, ITK, JUNB, KDSR, KLF2, KLRB1, LDHB, LDLRAP1, LEF1, LEPROTL1, LTB, MAL, MCUB, MGAT4A, NACA, NBEAL1, NCOR2, NOP53, NOSIP, OCIAD2, PABPC1, PASK, PBXIP1, PDCD4, PIK3IP1, PIM1, PTGER2, PTGER4, RACK1, RASGRP2, RBL2, RCAN3, RIPOR2, RORA, RPL10, RPL10A, RPL11, RPL12, RPL13, RPL13A, RPL14, RPL17, RPL18, RPL18A, RPL19, RPL21, RPL22, RPL23A, RPL24, RPL27, RPL27A, RPL28, RPL29, RPL3, RPL30, RPL31, RPL32, RPL34, RPL35, RPL35A, RPL36, RPL36A, RPL37, RPL37A, RPL38, RPL39, RPL4, RPL5, RPL6, RPL7, RPL7A, RPL8, RPL9, RPLP0, RPLP1, RPLP2, RPS10, RPS12, RPS13, RPS14, RPS15A, RPS16, RPS18, RPS19, RPS2, RPS20, RPS21, RPS23, RPS25, RPS26, RPS27, RPS27A, RPS28, RPS29, RPS3, RPS3A, RPS4X, RPS5, RPS6, RPS7, RPS8, RPSA, S1PR1, SARAF, SATB1, SELL, SERINC5, SESN1, SESN3, SH3YL1, SORL1, SPOCK2, STING1, SYNE2, TC2N, TCF7, TESPA1, THEM4, TLE5, TMEM123, TNFAIP3, TNFAIP8, TNFRSF25, TOB1, TOMM7, TPT1, TRADD, TRAT1, TSC22D3, TTC39C, TXNIP, ZFP36L2

Column: supp_gr.273300.120_Supplemental_Table_S4.xlsx-T_cells_regulatory-Unnamed_6
Genes (322): ACP5, ACTA2, ADAT2, ADI1, ADTRP, AKIP1, ANAPC16, ANKRD10, ANXA7, APBB1IP, AQP3, ARHGDIB, ARID5A, ARID5B, ARL6IP5, ARPC1B, ARPP19, ATP5IF1, B2M, BATF, BAX, BBLN, BCL2L1, BEX3, BIRC3, BTG3, BUB3, C12orf57, CACYBP, CALM3, CARD16, CASP1, CCDC167, CCM2, CCND2, CCNG2, CCR4, CCR6, CCR8, CD2, CD247, CD27, CD28, CD3D, CD3E, CD4, CD5, CD58, CD59, CD7, CD70, CD82, CDKN1B, CHST7, CIRBP, CLEC2D, CMTM7, CNIH1, CNST, CORO1B, COX17, CRADD, CREB3L2, CREM, CTLA4, CTSC, CUL9, CUTA, CXCR3, CXCR6, CYTIP, DDIT4, DDX24, DNAJB1, DNPH1, DOK2, DUSP16, DUSP4, DYNLRB1, ELOVL5, ENO1, ENTPD1, EPC1, EPHX2, EPSTI1, ETV7, F5, FAAH2, FAM110A, FANK1, FAS, FBLN7, FCMR, FCRL3, FKBP1A, FKBP4, FOXO1, FOXP3, FRMD4B, G3BP2, GADD45A, GALM, GAPDH, GATA3, GBP2, GBP5, GCHFR, GCNT1, GEM, GK, GLCCI1, GLRX, GMFG, GNG2, GNG8, GRSF1, GTF3C6, HAPLN3, HDAC7, HDIP1, HNRNPLL, HOXB2, HPGD, HPRT1, HS3ST3B1, HSP90AB1, HSPA1A, HSPA1B, HSPA8, HSPB1, HSPD1, HSPE1, HTATIP2, ICA1, ICAM3, ICOS, ID3, IFNAR2, IGFLR1, IKZF2, IKZF4, IL10RA, IL12RB2, IL18R1, IL1R1, IL1R2, IL21R, IL2RA, IL2RB, IL2RG, IL32, IL6ST, INPP5F, ISCU, ISG20, ITK, ITM2A, JAK1, KCNN4, KDSR, LAIR2, LAT, LAYN, LBH, LCK, LEF1, LIMA1, LTA, LTB, MAF, MAGEH1, MAL, MALT1, MAP1LC3A, MAST4, MAT2B, METTL8, MRPS6, MSI2, MT1E, MYL6, NABP1, NCF4, NCOR2, NDFIP1, NDFIP2, NDUFA13, NDUFB1, NDUFC1, NDUFV2, NFKB2, NIBAN1, NICOL1, NINJ2, NMB, NOP10, NOP58, NSD3, OAS1, OCIAD2, OPTN, OTUD5, P2RY10, PAIP2, PAK2, PARK7, PBX4, PBXIP1, PCED1B, PELI1, PGAM1, PHACTR2, PHLDA1, PHTF2, PIK3IP1, PIM2, PIM3, PKIA, PKM, PMAIP1, PMVK, PPM1G, PPP1R2, PRDM1, PRDX2, PRKAR1A, PTP4A3, PTTG1, RAB11FIP1, RAC2, RAP1A, RASGRP1, REXO2, RGS1, RHBDD2, RHOG, RHOH, RNF145, RNF213, RORA, RPS26, RPS27L, RTKN2, S100A4, SAMSN1, SARAF, SAT1, SCAND1, SDC4, SDF4, SEC11C, SELL, SEPTIN6, SESN3, SH2D1A, SH2D2A, SH3KBP1, SIRPG, SIT1, SKAP1, SKP1, SLA, SLAMF1, SNX9, SOD1, SOX4, SPATS2L, SPOCK2, SQSTM1, SRGN, SRSF7, STAM, STAT3, STING1, STK17B, SUMO1, SUMO2, SYNE2, SYNGR2, TANK, TBC1D4, TERF2IP, TFRC, THADA, THEM4, TIAM1, TIFA, TIGIT, TLK1, TNFRSF18, TNFRSF1B, TNFRSF25, TNFRSF4, TNFRSF9, TNIK, TNIP1, TNIP2, TOX2, TPR, TRAF1, TRAF3, TRAF3IP3, TRIB2, TSPAN5, TSPYL2, TTC39C, UBC, UBE2B, UBE2D2, UCP2, UGP2, USP15, UXS1, VCP, VDR, YWHAB, ZBTB38, ZC2HC1A, ZC3H12D, ZC3H7A, ZNF292, ZNRF1

Column: supp_gr.273300.120_Supplemental_Table_S4.xlsx-T_helper_cells-Unnamed_6
Genes (334): ABRACL, ACADVL, ADI1, ADRM1, ADSL, AHI1, AHSA1, APBB1IP, ARF5, ARID5B, ARL3, ARL6IP5, ASB2, ATP5F1B, ATP5MC3, BANF1, BATF, BBLN, BCAS3, BHLHE40, BIRC3, BLM, BTF3, BTLA, BZW1, C11orf58, C19orf53, C1QBP, CACYBP, CAMK4, CCNI, CCR4, CCR7, CCT2, CCT3, CCT6A, CCT8, CD2, CD200, CD247, CD28, CD3E, CD4, CD40LG, CD5, CD6, CD7, CD82, CDC37, CDK6, CHCHD2, CHN1, CHST7, CLEC2D, CLNS1A, CMSS1, CNBP, CNIH1, CORO1B, COX6A1, COX6C, CREM, CTLA4, CXCL13, DCP1B, DNAJA2, DNPH1, DUSP4, DYNLL1, EDF1, EEF1A1, EID1, EIF3I, EIF3L, EIF5A, EMD, ENO1, EPAS1, ERH, ETV7, FAAH2, FABP5, FAS, FBLN7, FKBP1A, FKBP4, FKBP5, FURIN, G3BP1, GALM, GAPDH, GEM, GK, GNA15, GNG2, GNG4, GPX4, GRAMD1A, GRSF1, GSPT1, H2AZ1, H2AZ2, H3-3A, HDIP1, HIKESHI, HINT1, HMGN1, HNRNPA1, HNRNPC, HNRNPK, HNRNPLL, HSP90AA1, HSP90AB1, HSPA8, HSPB1, HSPD1, HSPE1, HTATIP2, ICA1, ICOS, IGFBP4, IGFL2, IGFLR1, IL2RG, IL6ST, ILF2, ISCU, ITM2A, ITPR1, JAK1, JAML, KIAA0319L, KLRB1, LAT, LBH, LDHB, LHFPL6, LIMA1, LIMS1, LMNA, LPXN, LRRC8D, LRRN3, LTAP1, MAF, MAGEH1, MAGOH, MAL, MAP1LC3A, MAT2B, MDH1, MEAF6, METTL8, MFHAS1, MIF, MRPL34, MRPS6, MSI2, MT1E, MT1F, MT1G, MT1X, MT2A, MTHFD2, MYL6, MYL6B, NAP1L4, NBEAL1, NCDN, NDFIP1, NDFIP2, NDUFA6, NDUFAB1, NDUFV2, NFATC1, NFKB2, NHP2, NIBAN1, NICOL1, NINJ1, NMB, NPDC1, NPM1, NR3C1, NSMCE1, NUDC, NUDT5, NUTF2, OAZ1, OPTN, PAK2, PARK7, PASK, PBXIP1, PCBP2, PDCD1, PDCD4, PDCD6, PDCL3, PDE3B, PDE4D, PDE7B, PEBP1, PGAM1, PGK1, PGM2L1, PHACTR2, PHLDA1, PKIA, PKM, POLR2E, PPA1, PPIA, PPM1G, PPP1CC, PPP4R2, PRDX1, PRDX2, PRKAR1A, PSMA5, PSMB1, PSMB6, PSMC4, PSMD13, PSMD8, PTGES3, PTPN13, RAB5IF, RABGAP1L, RAN, RANBP1, RANGAP1, RAP1B, RBPJ, RDH10, RELB, REXO2, RHBDD2, RIC8A, RNF19A, RNPS1, RORA, RPLP0, RPS27L, RPSA, RTRAF, SARAF, SDF4, SEC11A, SEC11C, SEC61B, SELENOT, SEPTIN6, SERBP1, SESN3, SF3B4, SF3B6, SFXN1, SH2D1A, SH2D2A, SIAH2, SIRAL2, SKP1, SLC1A4, SLC25A3, SLC3A2, SMCO4, SMS, SNRPE, SNRPG, SNU13, SNX9, SOD1, SOX4, SPOCK2, SPTAN1, SQSTM1, SRGN, SRP14, ST13, STAM, STAT3, STAT5A, STING1, STIP1, SUMO1, SUMO2, SUPT4H1, TANK, TBC1D4, TGIF1, THADA, TIAM1, TIFA, TIGIT, TLK1, TMEM123, TMEM167A, TMEM50A, TNFAIP8, TNFRSF18, TNFRSF25, TNFRSF4, TNFSF8, TNIK, TNIP1, TNIP2, TOMM5, TOX, TOX2, TPI1, TRABD2A, TRAF1, TRAF4, TRAT1, TRMT112, TSHZ2, TUBB4B, TUFM, UBE2I, UBE2N, UCP2, VCF1, VCP, VDAC1, WDR83OS, XCL1, XRCC6, YIPF3, YWHAB, YWHAQ, ZBED2, ZC3H12D, ZNF281

Column: supp_gr.273300.120_Supplemental_Table_S4.xlsx-CD4_effector_memory-Unnamed_6
Genes (284): ABLIM1, AKIRIN1, AMD1, ANKRD37, ANXA1, APMAP, AREG, ARID5A, ARID5B, ARL4A, ATP1A1, ATP1B3, AUTS2, B4GALT1, BAG3, BAZ1A, BCAS2, BIRC3, BRD2, BTG1, BTG2, BZW1, C1orf56, CACYBP, CALM1, CAMK4, CCNH, CCR7, CCSER2, CD44, CD55, CD6, CD69, CD8A, CDC42SE2, CDK17, CDKN1A, CEMIP2, CHD1, CHORDC1, CLDND1, CLEC2B, CLEC2D, CLK1, CMC1, CNOT6L, CREM, CRTAM, CSRNP1, CST7, CXCR4, CYCS, CYTIP, DCTN6, DDIT3, DDIT4, DDX24, DDX3X, DDX3Y, DDX5, DNAJA1, DNAJB1, DNAJB6, DNAJB9, DNTTIP2, DUSP1, DUSP10, DUSP2, DUSP4, EEF1A1, EIF1, EIF4A1, EIF4A2, EIF4A3, EIF4G2, EIF5, ELF1, ELL2, EMD, EML4, EZR, FAM133B, FAM177A1, FGFR1OP2, FKBP4, FOS, FOSL2, FTH1, FUS, FYN, G3BP2, GABARAPL1, GADD45B, GLIPR1, GNG2, GPBP1, GPR183, GPR65, GSPT1, GTF2B, GZMK, H2AX, H2AZ1, H3-3B, HERPUD2, HEXIM1, HNRNPA0, HNRNPH1, HSP90AA1, HSP90AB1, HSPA1A, HSPA1B, HSPA5, HSPA6, HSPA8, HSPD1, HSPE1, HSPH1, IDI1, IDS, IER2, IFRD1, IL7R, ISCA1, JMJD6, JOSD1, JUN, JUNB, KDM6B, KLRB1, KMT2E, KPNA2, LDHA, LEPROTL1, LITAF, LMNA, LYAR, MAFF, MAP1LC3B, MAT2A, MCL1, MGAT4A, MPZL3, MRPL18, MT1X, MYADM, NAA50, NBEAL1, NDUFS5, NEU1, NOP56, NOP58, NR3C1, NR4A1, NR4A2, NUDT4, OASL, OAT, ODC1, P2RY10, P2RY8, PABPC1, PAF1, PARP8, PBX4, PDCD4, PDCL3, PDE4B, PDE4D, PFKFB3, PIK3R1, PLK3, PNRC1, POLR3E, PPP1CB, PPP1R15A, PPP1R2, PPP2R5C, PRNP, PTGER4, PTGES3, PTMA, PTP4A1, PTPRC, RALGAPA1, RANBP2, RBM39, RBM8A, REL, RGCC, RHOH, RNF125, RNF19A, RORA, RPL10, RPL13A, RPL21, RPL23A, RPL3, RPL34, RPL36A, RPL39, RPL41, RPL7, RPL9, RPS10, RPS14, RPS15A, RPS16, RPS17, RPS18, RPS19, RPS2, RPS25, RPS27, RPS27A, RPS28, RPS29, RPS3, RPS3A, RPS6, RSRP1, S1PR1, SAMSN1, SARAF, SATB1, SBDS, SC5D, SELENOK, SERTAD1, SETD2, SF1, SH2D2A, SKIL, SKP1, SLBP, SLC2A3, SLC38A1, SLC38A2, SLC3A2, SLC7A5, SMCHD1, SNU13, SOD1, SRGN, SRRT, SRSF2, SRSF3, SRSF5, SRSF7, STAT4, STK17A, SYAP1, SYTL3, TC2N, TENT5C, TGFB1, TGIF1, TIPARP, TNFAIP3, TNFSF9, TOB1, TRAT1, TSC22D3, TSPYL1, TSPYL2, TUBA1A, TUBA4A, TUBB2A, TUBB4B, UBB, UBC, UBE2B, USP36, VPS37B, XCL1, XCL2, YPEL5, ZC3H12A, ZC3HAV1, ZFAND2A, ZFP36, ZFP36L2, ZNF331

Column: supp_gr.273300.120_Supplemental_Table_S4.xlsx-T_cells_proliferative-Unnamed_6
Genes (685): ABRACL, ACAA2, ACAT2, ACOT7, ACP1, ACTB, ACTG1, ACTL6A, ACTR3, ACYP1, ADRM1, AHCY, AKR7A2, ALDOA, ANAPC11, ANAPC15, ANLN, ANP32A, ANP32B, ANP32E, ANXA5, AP2S1, APOBEC3C, APOBEC3G, ARHGAP11A, ARL3, ARL6IP1, ARL6IP4, ARL6IP6, ARPC1B, ARPC2, ARPC5, ARPC5L, ARPP19, ASF1B, ASPM, ATAD2, ATAD5, ATP5F1A, ATP5F1B, ATP5F1C, ATP5F1E, ATP5IF1, ATP5MC3, ATP5MF, ATP5MG, ATP5PF, AURKA, AURKAIP1, AURKB, BACC1, BANF1, BARD1, BATF, BAX, BAZ1B, BBLN, BCL2L12, BIRC5, BLOC1S1, BOLA3, BRCA1, BRCA2, BTG3, BUB1, BUB1B, BUB3, C12orf75, C1QBP, CACYBP, CALM2, CALM3, CAPZB, CARHSP1, CBX1, CBX3, CBX5, CCDC167, CCDC34, CCNA2, CCNB1, CCNB2, CCNF, CCT2, CCT3, CCT5, CCT6A, CCT8, CD38, CD3D, CD70, CD99, CDC123, CDC20, CDC25B, CDC45, CDC6, CDCA2, CDCA3, CDCA4, CDCA5, CDCA7, CDCA8, CDK1, CDK2, CDK2AP2, CDK4, CDK6, CDKN2A, CDKN2C, CDKN3, CDT1, CENPA, CENPE, CENPF, CENPH, CENPK, CENPM, CENPN, CENPU, CENPW, CEP55, CEP57, CFL1, CHAF1A, CHCHD2, CHEK1, CKAP2, CKAP2L, CKAP5, CKLF, CKS1B, CKS2, CLIC1, CLSPN, CLTA, CMC2, COMMD4, COPS3, CORO1A, COTL1, COX5A, COX6A1, COX6B1, COX6C, COX7A2, COX7B, COX8A, COXFA4, CRIP1, CTSW, CXCL13, CYB5B, CYC1, DBF4, DBI, DCTN3, DCTPP1, DCXR, DDB2, DDT, DDX39A, DEK, DEPDC1B, DHFR, DIAPH3, DLGAP5, DNAJC8, DNAJC9, DNMT1, DNPH1, DPM2, DRAP1, DSN1, DTL, DTYMK, DUSP4, DUT, DYNC2I2, DYNLL1, EBNA1BP2, EBP, ECT2, EID1, EIF2S2, EIF3I, EIF5A, ELOC, ENO1, ENSA, ENTPD1, ERH, ESCO2, ETFB, EWSR1, EXOSC8, EZH2, FABP5, FAM111A, FAM111B, FANCI, FBXO5, FDPS, FEN1, FIBP, FKBP1A, FKBP3, FOXM1, GALM, GAPDH, GBP1, GET3, GGCT, GGH, GINS2, GLO1, GLRX3, GMNN, GMPS, GNG5, GNLY, GPI, GSTO1, GSTP1, GTF3C6, GTSE1, GZMA, GZMB, H1-2, H1-3, H1-4, H1-5, H2AC11, H2AC17, H2AC20, H2AX, H2AZ1, H2AZ2, H3-3A, H3C2, H3C3, H4C3, HADH, HAT1, HAUS1, HAVCR2, HDAC1, HDGF, HELLS, HINT1, HINT2, HIRIP3, HJURP, HMGA1, HMGB1, HMGB2, HMGB3, HMGN1, HMGN2, HMGN3, HMGXB4, HMMR, HNRNPA1, HNRNPA2B1, HNRNPA3, HNRNPAB, HNRNPC, HNRNPD, HNRNPF, HNRNPM, HNRNPR, HP1BP3, HPRT1, HSD17B10, IDH2, IFI16, IFI27L1, IFI27L2, IFI6, IFNG, IFT25, IL2RA, IL32, ILF2, ILF3, IMPDH2, ITGAE, ITGB1BP1, ITGB3BP, ITM2A, JPT1, KHDRBS1, KIF11, KIF14, KIF15, KIF20B, KIF22, KIF23, KIF2C, KIF4A, KIFC1, KLRC1, KNL1, KNSTRN, KPNA2, KPNB1, LAG3, LAGE3, LBR, LDHA, LDHB, LGALS1, LIG1, LMNB1, LRR1, LSM2, LSM3, LSM4, LSM5, LY6E, MACROH2A1, MAD2L1, MAD2L2, MAGOH, MAGOHB, MCM10, MCM2, MCM3, MCM4, MCM5, MCM6, MCM7, MDH1, MDH2, MEA1, MELK, MIF, MIS18BP1, MKI67, MND1, MPC2, MRPL11, MRPL13, MRPL17, MRPL22, MRPL27, MRPL37, MRPL51, MRPL52, MRPS15, MRPS16, MRPS34, MSH6, MT1E, MT1F, MT1G, MT1X, MT2A, MTCH2, MTHFD1, MTHFD2, MXD3, MYBL2, MYL6, MYL6B, MZT1, MZT2A, MZT2B, NAA38, NABP2, NAP1L1, NAP1L4, NASP, NCAPD2, NCAPD3, NCAPG, NCAPG2, NCAPH, NCAPH2, NDC80, NDFIP2, NDUFA12, NDUFA2, NDUFA6, NDUFAB1, NDUFB10, NDUFB11, NDUFB2, NDUFB3, NDUFB6, NDUFB7, NDUFB9, NDUFC2, NDUFS3, NDUFS6, NDUFS8, NDUFV1, NDUFV2, NHERF1, NHP2, NME1, NONO, NOP56, NPM1, NRM, NSD2, NUCB2, NUCKS1, NUCLEOLIN, NUDC, NUDCD2, NUDT1, NUDT21, NUDT5, NUF2, NUSAP1, NUTF2, ORC6, PA2G4, PAFAH1B3, PAICS, PAQR4, PARK7, PARP1, PBK, PCLAF, PCMT1, PCNA, PDAP1, PDCD1, PDCD5, PDIA6, PFN1, PGAM1, PGK1, PHB1, PHF19, PHPT1, PIN1, PKM, PKMYT1, PLK1, PLP2, PMF1, PMVK, POLD2, POLD3, POLR2E, POLR2G, POLR2K, POLR3K, POMP, POP7, PPA1, PPDPF, PPIA, PPIH, PPM1G, PPP1CA, PPP1CC, PPP4C, PRC1, PRDX2, PRDX3, PRDX5, PRDX6, PRELID1, PRIM1, PRKDC, PRR11, PSIP1, PSMA1, PSMA2, PSMA3, PSMA4, PSMA5, PSMA6, PSMA7, PSMB1, PSMB2, PSMB3, PSMB6, PSMB7, PSMB8, PSMB9, PSMC2, PSMC3, PSMC5, PSMD14, PSMD4, PSMD7, PSMD8, PSME2, PSMG2, PTBP1, PTMA, PTMS, PTPN7, PTTG1, RAB11A, RAB27A, RAB5IF, RAC2, RACGAP1, RAD21, RAD23A, RAD51, RAD51AP1, RAD51C, RALY, RAN, RANBP1, RBBP4, RBBP7, RBBP8, RBM17, RBM3, RBMX, RBPJ, RBX1, RECQL, RFC1, RFC2, RFC3, RFC4, RFC5, RHEB, RHOA, RMI2, RNASEH2A, RNASEH2B, RNASEH2C, RNPS1, ROMO1, RPA2, RPA3, RPL39L, RPLP0, RPS27L, RPSA, RRM1, RRM2, RTRAF, RUVBL2, S100A4, SAC3D1, SAE1, SCCPDH, SEC11A, SERBP1, SET, SF3B2, SFXN1, SGO1, SGO2, SH2D1A, SHCBP1, SHMT2, SIRPG, SIVA1, SKA1, SKA2, SKA3, SLBP, SLC25A3, SLC25A5, SLC27A2, SLIRP, SMC1A, SMC2, SMC3, SMC4, SMS, SNRNP25, SNRNP40, SNRPA, SNRPA1, SNRPB, SNRPC, SNRPD1, SNRPD2, SNRPD3, SNRPE, SNRPF, SNRPG, SPAG5, SPC24, SPC25, SPDL1, SRI, SRP9, SRSF1, SRSF10, SRSF2, SRSF3, SRSF4, SSBP1, SSNA1, SSRP1, STMN1, STOML2, SUB1, SUMO1, SUMO2, SUMO3, SUPT16H, SUZ12, TACC3, TALDO1, TAP1, TCF19, TCP1, TESC, TEX30, TFDP1, TIMELESS, TIMM10, TK1, TMEM106C, TMEM109, TMEM14A, TMEM14B, TMEM14C, TMEM160, TMEM258, TMPO, TNFRSF18, TOP2A, TOPBP1, TPGS2, TPI1, TPM3, TPM4, TPRKB, TPX2, TRAPPC1, TROAP, TTF2, TUBA1B, TUBA1C, TUBB, TUBB4B, TUBG1, TXN, TXN2, TXNDC17, TYMS, UBA2, UBE2A, UBE2C, UBE2D2, UBE2I, UBE2L3, UBE2N, UBE2S, UBE2T, UHRF1, UNG, UQCC2, UQCRFS1, UQCRH, UQCRQ, USP1, VBP1, VCAM1, VDAC1, VDAC3, VIM, VPS29, VRK1, WDHD1, WDR1, WDR54, WDR76, XRCC5, XRCC6, YBX1, YEATS4, YWHAE, YWHAH, YWHAQ, ZCRB1, ZDHHC12, ZWILCH, ZWINT

Column: supp_gr.273300.120_Supplemental_Table_S4.xlsx-CD4_recently_activated-Unnamed_6
Genes (66): ATP5ME, BCL3, BTG1, CCL4, CD69, CD81, CD8B, CD9, CEBPD, CHMP1B, CITED2, CRIP1, CTDSP1, CXCR4, DDIT3, DDIT4, DGCR6L, DUSP1, DUSP2, EGR1, ETS1, EVL, FOS, FOSB, GNAS, GPR171, GZMK, GZMM, H1-10, HCST, IER2, IFITM1, IFITM2, IFITM3, IL7R, JUN, JUNB, JUND, KLF2, KLRD1, LIME1, MZT2B, NFKBIA, NME3, NR4A2, PAXX, PIK3IP1, PRF1, PTP4A2, RGCC, RPL27A, RPSA2, SELENOM, SERTAD1, SOCS1, SPNS1, SUN2, TCF7, TLE5, TSC22D3, TXNIP, TXNL4A, UBALD2, UQCR11, ZFP36, ZFP36L2

Column: supp_gr.273300.120_Supplemental_Table_S4.xlsx-CD4_transitional_memory-Unnamed_6
Genes (353): AAK1, ABLIM1, ACAP1, AHNAK, AKAP13, AKAP9, AKNA, ANKRD11, ANKRD12, ANKRD36, ANKRD36B, ANKRD36C, ANKRD44, ARAP2, ARFGEF1, ARGLU1, ARHGEF1, ARHGEF7, ARID4B, ARID5B, ASH1L, ASXL2, ATF7IP, ATG2A, ATM, ATP2B4, ATP8A1, ATRX, ATXN1, ATXN7, BAZ2A, BCL11B, BCL9L, BCLAF1, BDP1, BICDL1, BIRC3, BIRC6, BLTP1, BPTF, BRD2, BRWD1, BTAF1, CAMK4, CASP8, CBLB, CCDC88C, CCNH, CCNL1, CCNL2, CD2, CD28, CD44, CD6, CD69, CD96, CDC14A, CDK11A, CELF1, CELF2, CEMIP2, CENPC, CEP350, CHD1, CHD2, CHD3, CLEC2D, CLK1, CNOT6L, CNST, CREBBP, CREBZF, CTLA4, CWF19L2, CYLD, CYTH1, DDHD1, DDX17, DDX24, DDX3X, DDX5, DDX6, DGKA, DIP2A, DMTF1, DOCK10, DOCK8, DUSP16, DYNC1H1, EEIG1, EML4, EP300, EP400, EPB41, EPC1, EPM2AIP1, ERAP2, ETS1, EVL, FLNA, FNBP1, FNBP4, FOSB, FOXO1, FOXP1, FRYL, FUS, FYB1, FYN, GCC2, GIMAP7, GLG1, GLS, GOLGA8B, GOLGB1, GPRIN3, HELB, HERC1, HIPK1, HIVEP2, HNRNPH1, HSP90AA1, HUWE1, IKZF1, IKZF3, IL6ST, IL7R, INPP4B, ITGA4, ITGAL, ITK, ITPKB, JAK3, JMJD1C, JUN, JUND, KANSL1, KAT6A, KAT6B, KDM2A, KDM5A, KDM6A, KLF12, KLF6, KMT2A, KMT2C, KMT2E, LENG8, LNPEP, LPIN1, LRBA, LUC7L3, LYST, MACF1, MAF, MAML2, MBNL1, MBP, MDM4, MED13, MKLN1, MLLT3, MLLT6, MON2, MPHOSPH8, MSI2, MT-ATP6, MT-ATP8, MT-CO1, MT-CO2, MT-CO3, MT-CYB, MT-ND1, MT-ND2, MT-ND3, MT-ND4, MT-ND4L, MT-ND5, MT-ND6, MYCBP2, MYH9, N4BP2L2, NFAT5, NFATC2, NFKBIZ, NIPBL, NKTR, NLRC3, NLRC5, NLRP1, NPIPB5, NR3C1, NR4A2, NSD1, NUFIP2, NUMA1, ODF2L, OFD1, OGA, OGT, P2RY8, PAG1, PARP15, PARP8, PBX4, PBXIP1, PCM1, PCNX1, PCSK7, PDE3B, PDE4B, PDE4D, PDE7A, PGGHG, PHC3, PHF3, PIK3IP1, PIK3R1, PLEC, PNISR, PNN, PPP1R16B, PPP2R5C, PRDM2, PRKCH, PRKX, PRP4K, PRPF38B, PRRC2B, PRRC2C, PTPN22, PTPRC, PYHIN1, RABGAP1L, RALGAPA1, RANBP2, RAPGEF6, RASA2, RASAL3, RASGRP1, RBL2, RBM25, RBM39, RBM5, RC3H1, RESF1, RICTOR, RIF1, RIPOR2, RLF, RNF19A, RNF213, RORA, RSRP1, RUNX3, SAMD3, SARAF, SCAF11, SENP7, SERINC5, SESN3, SETD2, SETD5, SETX, SF1, SF3B1, SFI1, SFPQ, SIRAL2, SKI, SLC2A3, SLC38A1, SLC38A2, SLC4A7, SLC5A3, SLC7A6, SLFN12L, SLFN5, SMCHD1, SMG1, SNRNP200, SON, SORL1, SPATA13, SPEN, SPOCK2, SPTAN1, SPTBN1, SRRM2, SRSF11, SRSF5, SRSF7, STAT3, STAT4, STAT5B, STK10, STK17B, STK38, STK4, SUN2, SYNE1, SYNE2, SYNRG, SYTL2, SYTL3, TAOK1, TBC1D2B, TC2N, TCF25, TCF7, THEM4, THEMIS, TMC8, TMEM131L, TMEM245, TNFAIP3, TNFRSF25, TNIK, TNRC6A, TNRC6B, TRA2A, TRAF1, TRANK1, TRPM7, TSPYL2, TTC14, TTN, TUT4, UBR2, UBR4, UBR5, USP15, USP34, USP36, USP47, UTRN, VPS13A, VPS13B, VPS13C, WIPF1, WNK1, WSB1, XRN1, ZAP70, ZBTB20, ZC3H12D, ZC3HAV1, ZFC3H1, ZFP36L2, ZMYM2, ZNF292, ZNF638, ZZEF1
